Paper: PMC8252791
Source: Rummagene, which extracts columns of genes from supplementary tables. Genes are given as human symbols even where the study used another organism, and not in the table's order.

Column: GLIA-69-1749.nxml--Mean_intensity_au
Genes (6): AQP4, GFAP, NDRG2, S100B, SLC1A2, SLC1A3
